Paper: PMC2762058
Source: Rummagene, which extracts columns of genes from supplementary tables. Genes are given as human symbols even where the study used another organism, and not in the table's order.

Column: 1471-2105-10-S12-S1.nxml--Symbol
Caption: more molecular approaches including EMSA, Chromatin Immunoprecipitation and transactivation assay, have been found for 1**6**  Comparison between computational data and literature dataADCY8ADCY9AKAP1AKAP8AKAP9AKAP10AKAP12CREB1CREMPDE4BPDE4CPDE4DPRKACAPRKAR1APRKAR1BPRKAR2B
Genes (41): PDE10A, PDE1B, PRKACA, AKAP10, ADCY9, PDE4C, AKAP3, ADCY1, PRKAR2B, PDE4B, AKAP6, AKAP5, PDE4A, AKAP4, AKAP1, AKAP8, PDE8B, ADCY2, ADCY7, PDE1C, PDE8A, PDE9A, AKAP13, PRKACB, PRKAR1B, PDE1A, ADCY3, ATF1, AKAP11, AKAP9, ADCY6, PRKAR1A, AKAP7, CREM, AKAP12, PRKAR2A, CREB1, AKAP8L, PRKACG, PDE4D, ADCY8

Column: 1471-2105-10-S12-S1.nxml--GeneName
Genes (16): CREM, AKAP9, AKAP8, AKAP1, AKAP12, PRKAR1A, PDE4D, PRKACA, PDE4B, ADCY9, CREB1, PRKAR2B, ADCY8, PDE4C, PRKAR1B, AKAP10
